Paper: PMC6084406
Source: Rummagene, which extracts columns of genes from supplementary tables. Genes are given as human symbols even where the study used another organism, and not in the table's order.

Column: mmc4.xlsx-LOLA_--_Primed_CODEX-Antibody; mmc4.xlsx-LOLA_--_Naive_CODEX-Antibody
Caption: by LOLA enrichment analysis (Sánchez-Castillo et al., 2015, Sheffield and Bock, 2016) (Figure 2G; **Table S3**)  Table S3. LOLA, Enrichr, and GREAT Enrichments, Related to Figures 2, 4, and 5
Genes (80): AFF1, BACH2, BCL6, BCOR, BRD4, CBFB, CBX2, CBX8, CDK7, CDK9, CEBPA, CEBPB, CHD1, CREBBP, CTCF, EGR2, ELF1, EP300, ERG, ETS1, EZH2, FLI1, FOS, FOSB, FOXA2, GABPA, GATA1, GATA2, GFI1B, HDAC1, HDAC2, IKZF1, IRF2, KDM1A, KDM4A, KDM5B, KDM5C, KMT2A, LMO2, LYL1, MAFK, MED1, MED21, MEIS1, MYB, MYH11, NANOG, NCOR1, NCOR2, NFE2, NOTCH1, NR2F2, NSD2, PHF8, POLR2A, POU5F1, RBBP5, RBPJ, REST, RNF2, RUNX1, RUNX1T1, RUNX3, SAP30, SIRT6, SMAD1, SMAD3, SMARCA4, SMC1A, SMC3, SOX2, SPI1, SUZ12, TAL1, TBP, TCF12, TCF3, TCF7L2, TP53, ZNF143
